Paper: PMC2875021
Source: Rummagene, which extracts columns of genes from supplementary tables. Genes are given as human symbols even where the study used another organism, and not in the table's order.

Column: gkq052.nxml--Hugo
Caption: identified TG2 protein-binding partners, clones corresponding to the top five genes from each selection (**Table 2**)  Description of the ELISA-validated top five ranking clones from the selected librariesLAP3GSTO2FN1H19HSPA1AALDOBTTC31SMOC1ZNF23MYO18A
Genes (9): TTC31, ALDOB, SMOC1, LAP3, ZNF23, HSPA1A, FN1, GSTO2, MYO18A
